Gene lists read by software from the paper's tables and supplementary files (Rummagene). Names were converted to human gene symbols, whatever the organism studied; row order is not kept.

Genes (17): TET3, SVOPL, DENND3, RNF141, TBC1D30, MOCS1, PAK1, R3HCC1, FGF14, FAM149A, ZHX3, SIAH1, LAMA2, AGO1, JMJD1C, SH3BP2, ACTL10
Column: pgen.1006427.s013.docx-0-Gene
Caption: genes including AGO1, USP4, SH3BP2, FAM149A, MOCS1, R3HCC1, JMJD1C, PAK1 and PAPLN-AS (Fig 4A; **S4 Table**)  The number of heterozygous placenta samples used to determine allelic expression.(DOCX)  Click here for additional data file

Genes (38): CCDC71L, MCCC1, MELTF, PDE4D, SNCB, ARMC3, GLIS3, CABIN1, CMTM3, AIFM2, DCAF10, EGR4, THAP3, FAM20A, DOCK1, RHOBTB3, ZNF396, ZFAT, DNMT1, HECW1, PURA, RGMA, THSD7A, SCIN, FGF8, TTC39A, BANK1, RNF141, ZC3H12C, AGBL3, RPN1, ST8SIA1, CD83, TBC1D30, TMEM17, EMILIN2, N4BP2L1, CYP2J2
Column: pgen.1006427.s014.xlsx-Known_placenta-specific-Imprinted_DMR
Caption: and female PGCs at 10 weeks gestation and are indistinguishable from ubiquitous gDMR imprints (**S5 Table**)  Methyl-seq profiles for ubiquitous and placenta-specific gDMRs in both male and female PGCs datasets.(XLSX)  Click here for additional data file

Genes (33): TMEM247, FGF14, KCNQ1, ZNF385D, SLC2A2, SPHKAP, DENND3, OPCML, FRMD3, OPRM1, DPP6, NTNG2, SH3BP2, RYR3, ACTL10, GP6, EFCC1, SFRP2, FHOD3, CACNA1E, THSD7B, FGF12, UNC79, DLGAP2, CACNA1A, PDE6B, RADIL, CACNA1C, GPR78, OCA2, BOD1L2, CACNA1I, R3HCC1
Column: pgen.1006427.s012.docx-0-Gene
Caption: mosaically methylated, but maternal placenta-specific gDMRs were abundant and specifically associated with 5mC (S2, **S3**)  The number of heterozygous placenta samples used to determine allelic methylation.(DOCX)  Click here for additional data file

Genes (36): THSD7B, FRMD3, OCA2, TET3, OPCML, OPRM1, RPS6KA2, R3HCC1, ZNF385D, DENND3, FGF12, PTCHD3, DLGAP2, TMEM17, NTNG2, CACNA1I, TMEM247, HSPA5, KCNQ1, GRID2, RADIL, PDE6B, USP4, GP6, SPHKAP, CACNA1E, CACNA1A, SFRP2, ACTL10, RYR3, SLC2A2, EFCC1, UNC79, SH3BP2, CACNA1C, FGF14
Column: pgen.1006427.s015.xlsx-DMR_-_HpaII_Primers-Table_S6_A_list_of_all_primer_sequence_used_in_the_study
Caption: final PCR amplicon so that parental alleles could be distinguished (for primer sequences see **S6 Table**)  A list of all primer sequence used in this study.(XLSX)  Click here for additional data file

Genes (45): AGBL3, FGF14, PTCHD3, JMJD1C, RHOBTB3, ZNF154, BOD1L2, DLGAP2, GRID2, MCTS2, ST8SIA1, MCCC1, FAM149A, ZC3H12C, DNMT1, ZNF396, TET3, KIF26B, MOCS1, SH3BP2, NPAS3, PAK1, LAMA2, ZFAT, R3HCC1, LIN28B, FANCC, KCNQ1, FGF12, SCIN, DCAF10, ZHX3, THAP3, CACNA1C, SVOPL, ACTL10, TMEM247, FAM174B, FGF8, ZNF385D, N4BP2L1, GPR78, CACNA1A, GLIS3, CMTM3
Column: pgen.1006427.s015.xlsx-DMR_-Bis_converted_Primers-NOTE_in_blue_primers_used_for_pyro

Paper: PMC5106035
